Gene lists read by software from the paper's tables and supplementary files (Rummagene). Names were converted to human gene symbols, whatever the organism studied; row order is not kept.

Genes (10): F7 ATP5PF F8 F12 F2 F10 F11 F5 F3 F9
Column: ENEURO.0101-21.2021.nxml--Feature
Caption: further analysis, we extracted 17 relevant shape features from all 16 aligned digital embryos (**Table 1**)  Summary of the extracted featuresF1F2F3F4F5F6F7F8F9F10F11F12F13F14F15F16F17

Paper: PMC8493885
